Paper: PMC7359727
Source: Rummagene, which extracts columns of genes from supplementary tables. Genes are given as human symbols even where the study used another organism, and not in the table's order.

Column: Table_2.docx-0-Gene
Caption: A total of 401 DEGs were significantly related to the 5-year OS (Figure 4) (**Supplementary Table 2**)  Click here for additional data file
Genes (39): ABCB1, ABCD2, ACAP1, ACKR1, ACP5, ACSM5, ADA2, ADGRF4, ADRA1B, AGAP2, AIF1, AIPL1, AMPD1, ANKRD55, APBB1IP, APOBEC3A, APOBEC3D, APOBEC3G, APOBEC3H, APOBEC4, APOL3, ARHGAP15, ARHGAP25, ARHGAP30, ARHGAP9, ARRDC5, ARSI, ASGR2, BATF, BFSP2, BIN2, BLK, BTK, BTLA, BTN3A3, C11orf21, C16orf54, CFAP276, SPMIP5

Column: Table_2.docx-1-C3orf67
Caption: A total of 401 DEGs were significantly related to the 5-year OS (Figure 4) (**Supplementary Table 2**)  Click here for additional data file
Genes (40): C4orf50, C6orf118, CACNA1D, CALML3, CARMIL2, CCDC141, CCDC69, CCL19, CCL22, CCL23, CCL25, CCL5, CCR2, CCR5, CCR7, CD1A, CD1B, CD1C, CD1E, CD2, CD200R1, CD226, CD247, CD27, CD28, CD300LF, CD37, CD3D, CD3E, CD3G, CD4, CD40LG, CD48, CD5, CD52, CD53, CD6, CD7, CD72, CD79A

Column: Table_2.docx-2-CD79B
Caption: A total of 401 DEGs were significantly related to the 5-year OS (Figure 4) (**Supplementary Table 2**)  Click here for additional data file
Genes (40): CD80, CD84, CD86, CD8A, CD8B, CD96, CEACAM21, CELF2, CFP, CHIT1, CHST11, CKB, CLDN1, CLEC10A, CLEC12A, CLEC4A, CLEC6A, CLEC9A, CLNK, COCH, COL6A5, CORO1A, CPVL, CSAG2, CSAG3, CSF2RA, CSF2RB, CST7, CTLA4, CXCL10, CXCL9, CXCR3, CXCR6, CXorf65, CYBB, CYP4B1, CYSLTR1, CYSLTR2, CYTH4, TASL

Column: Table_2.docx-3-CYTIP
Caption: A total of 401 DEGs were significantly related to the 5-year OS (Figure 4) (**Supplementary Table 2**)  Click here for additional data file
Genes (41): CYRIA, DMRT2, DNAJC5B, DNASE1L3, DOC2B, DOCK2, DOK2, DPEP2, DTHD1, ELAVL4, ELMO1, EOMES, ERICH3, ETV7, EVI2A, EVI2B, FATE1, FCER1A, FCER1G, FCER2, FCGR1A, FCGR2B, FCMR, FCRL1, FCRL2, FCRL4, FCRL5, FCRL6, FERMT3, FGD2, FGD3, FGR, FLT3, FLT3LG, FOXJ1, FOXN1, FOXP3, FUT7, FZD8, GAB3, GBP1

Column: Table_2.docx-4-GBP4
Caption: A total of 401 DEGs were significantly related to the 5-year OS (Figure 4) (**Supplementary Table 2**)  Click here for additional data file
Genes (41): GBP5, GIMAP1, GIMAP4, GIMAP7, GLYATL2, GMFG, GNG2, GNG8, GNGT2, GPR171, GPR18, GPR183, GPR82, GRAP2, GTSF1, GYPC, GZMH, GZMK, GZMM, HAMP, HAPLN3, HAVCR2, HCK, HCLS1, HEATR9, HLA-DMB, HLA-DOB, HLA-DPB1, HLA-DQA1, HLA-DQA2, HLA-DQB1, HLA-DRA, HTR3A, HTRA4, ICOS, IDO2, IFI30, IGLL5, IGSF6, IKZF1, IKZF3

Column: Table_2.docx-5-IL10RA
Caption: A total of 401 DEGs were significantly related to the 5-year OS (Figure 4) (**Supplementary Table 2**)  Click here for additional data file
Genes (41): IL12B, IL12RB1, IL16, IL18BP, IL18RAP, IL21R, IL22RA2, IL2RA, IL2RG, INPP5D, IRAG2, IRF1, IRF4, ITGAL, ITK, JAK3, JAKMIP1, JAKMIP2, JAML, JCHAIN, KCNA3, KCNJ10, KLHL6, KLRB1, KLRC2, KLRD1, KLRK1, LAPTM5, LAT2, LAX1, LCK, LGALS2, LILRA4, LILRB1, LILRB4, LSP1, LST1, LTB, LY9, LY96, MAP4K1

Column: Table_2.docx-6-MFNG
Caption: A total of 401 DEGs were significantly related to the 5-year OS (Figure 4) (**Supplementary Table 2**)  Click here for additional data file
Genes (41): MMP25, MPEG1, MS4A4A, MS4A4E, MS4A6A, MUC21, MYO1F, MZB1, NCF1, NCF4, NCKAP1L, NCR1, NEXMIF, NFAM1, NIBAN3, NLRC3, NLRC5, NUGGC, OASL, OTOA, P2RX1, P2RY10, P2RY13, P2RY8, PARP15, PDCD1, PIK3R5, PILRA, PKD2L1, PLA2G2D, PLA2G7, PLAAT4, PLAC8, PLCB2, PLD4, PNOC, POU2AF1, PPP1R16B, PRAM1, PRKAA2, PRKCB

Column: Table_2.docx-7-PSMB10
Caption: A total of 401 DEGs were significantly related to the 5-year OS (Figure 4) (**Supplementary Table 2**)  Click here for additional data file
Genes (41): PSTPIP1, PTCRA, PTGDR, PTGDS, PTPN22, PTPN7, PYHIN1, RAB33A, RAB39B, RAB3B, RASAL3, RASGRP1, RASGRP2, RASSF4, RCSD1, RENBP, RGS1, RGS18, RHOH, RIPOR2, ROPN1B, RTN1, RTP4, RUFY4, S100B, S1PR4, SAMSN1, SASH3, SBK1, SCML4, SCUBE1, SDS, SELL, SELP, SELPLG, SEPTIN1, SH2D1A, SHANK2, SIGLEC1, SIGLEC10, SIRPG

Column: Table_2.docx-8-SIT1
Caption: A total of 401 DEGs were significantly related to the 5-year OS (Figure 4) (**Supplementary Table 2**)  Click here for additional data file
Genes (41): SLA, SLA2, SLAMF1, SLAMF6, SLAMF7, SLAMF8, SLC12A3, SLC13A2, SLC15A3, SLFN12L, SNAI3, SNX20, SP140, SPI1, SPIB, SPN, SPOCK2, SPTSSB, SSTR3, ST8SIA4, STAP1, SYT13, SYT6, TBC1D10C, TBX21, TCL1A, TESPA1, TFEC, THEMIS, TIFAB, TIGIT, TIMD4, TIPE2, TLR10, TMC8, TMEM273, TMEM82, TNFRSF13B, TNFRSF1B, TNFRSF8, TNFSF13B

Column: Table_2.docx-9-TNFSF8
Caption: A total of 401 DEGs were significantly related to the 5-year OS (Figure 4) (**Supplementary Table 2**)  Click here for additional data file
Genes (25): TPSB2, TRAT1, TREM2, TREML1, TRIM22, TRIM54, TSHR, TSPAN32, TTC24, TYROBP, UBA7, UBASH3A, UBD, UBE2L6, UMODL1, VCAM1, VTCN1, WAS, XCR1, ZAP70, ZBBX, ZBTB32, ZC3H12D, ZNF683, ZNF831

Column: Table_3.docx-0-Gene
Caption: modules and PPI networks with ≥10 node degrees, we obtained 79 key prognostic DEGs (**Supplementary Table 3**)  Click here for additional data file
Genes (39): APBB1IP, BLK, BTK, CCL19, CCL25, CCL5, CCR2, CCR5, CCR7, CD247, CD28, CD3D, CD3E, CD3G, CD4, CD40LG, CD53, CD79B, CD80, CD86, CD8A, CD8B, CLEC12A, CTLA4, CXCL10, CXCL9, CXCR3, CXCR6, CYBB, FCER1G, FCER2, FCGR1A, FCGR2B, FGR, FOXP3, GBP1, GBP4, GBP5, GNG2

Column: Table_3.docx-1-GNG8
Caption: modules and PPI networks with ≥10 node degrees, we obtained 79 key prognostic DEGs (**Supplementary Table 3**)  Click here for additional data file
Genes (38): GNGT2, GPR18, GPR183, GRAP2, HCK, HLA-DPB1, HLA-DQA1, HLA-DQA2, HLA-DQB1, HLA-DRA, IFI30, IGLL5, IL2RA, IL2RG, INPP5D, IRF1, IRF4, ITGAL, ITK, JAK3, LCK, MMP25, OASL, P2RX1, P2RY13, PNOC, PRKCB, PTPN22, RHOH, S1PR4, SPI1, SSTR3, TNFRSF1B, TRIM22, TYROBP, VCAM1, WAS, ZAP70
